Source: Rummagene, which extracts columns of genes from supplementary tables. Genes are given as human symbols even where the study used another organism, and not in the table's order.

Genes (5): CD38 CD70 GPRC5D SDC1 SLAMF7
Column: fonc-14-1398902.nxml-Table_2-Target

Paper: PMC11116580
